Source: Rummagene, which extracts columns of genes from supplementary tables. Genes are given as human symbols even where the study used another organism, and not in the table's order.

Genes (2059): A1BG AARD ABCB4 ABCC3 ABCC8 ABCG1 ABHD12B ABI3 ACADL ACAN ACE ACHE ACOT12 ACTA1 ACTC1 ACTN2 ACVR1C ACVRL1 ACY3 ADAM11 ADAM12 ADAM23 ADAM8 ADAMTS15 ADAMTS16 ADAMTS17 ADAMTS18 ADAMTS19 ADAMTS2 ADAMTS20 ADAMTS8 ADAMTSL3 ADAMTSL5 ADAP1 ADAP2 ADCY1 ADCY2 ADCY4 ADCY8 ADCYAP1 ADCYAP1R1 ADD2 ADM2 ADORA1 ADORA2B ADRA1A ADRA1D ADRA2A ADRB1 ADRB2 ADRB3 AGAP2 AGBL4 AGMAT AGTR1 AHRR AIFM3 AIRE AJAP1 AK5 ALCAM ALDH1A2 ALDH1A3 ALDH1L1 ALK ALOX12 ALOX15 ALOX15B ALOX5 ALS2CL ALX1 AMER2 AMH AMN AMPH AMZ1 ANKK1 ANKLE1 ANKRD18A ANKRD18B ANKRD24 ANKRD30B ANKRD33 ANKRD33B ANKRD45 ANKRD63 ANKRD65 ANO1 ANO8 ANPEP ANXA2R ANXA3 AP3B2 APBB1IP APC2 APCDD1L APLP1 APOE AQP5 AQP6 ARC ARHGAP22 ARHGAP29 ARHGAP30 ARHGAP8 ARHGAP9 ARHGDIG ARHGEF15 ARHGEF16 ARHGEF4 ARMC3 ARNT2 ARTN ASCL1 ASCL2 ASCL4 ASGR1 ASIC1 ASIC2 ASPG ASPM ASPNAT ASRGL1 ASXL3 ATCAY ATF3 ATP10A ATP1A2 ATP1B2 ATP2A3 ATP2C2 ATP6V1C2 ATP8A2 AVPR1A AVPR1B AXL B3GAT2 B3GNT3 B3GNT4 B3GNT7 B4GALNT1 B4GALNT4 BAALC BAIAP2L1 BAIAP3 BAMBI BANK1 BARX1 BCAN BCL11A BCL11B BCL2L10 BCL2L11 BCL6B BDH1 BDNF BEAN1 BEND4 BHLHE22 BHMT BHMT2 BICC1 BIK BIRC5 BMP1 BMP2 BMP3 BMP4 BMP6 BMP7 BMP8A BMP8B BMPER BMPR1B BNC1 BRINP1 BRINP2 BRINP3 BRSK1 BRSK2 BSPRY BST2 BTC BUB3 C11orf87 C12orf42 C12orf56 C14orf39 C16orf54 C17orf107 C19orf38 C19orf81 C1QL1 C1QL4 C1QTNF1 C1QTNF4 C1orf115 C2CD4B C2CD4C C2orf72 C3orf80 C4orf50 C6orf132 C6orf141 C7orf57 C8orf34 C9orf50 CA10 CA12 CA2 CA4 CA8 CABP1 CABP7 CACNA1A CACNA1D CACNA1G CACNA1H CACNA2D3 CACNG4 CACNG7 CADM2 CADM3 CADM4 CADPS CALB2 CALCB CALN1 CALY CAMK1G CAMK2B CAMK2N1 CAMK2N2 CAMSAP3 CARD10 CARD11 CARNS1 CASKIN1 CASP10 CASZ1 CBLN1 CBLN4 CBX2 CBX4 CBX8 CCBE1 CCDC152 CCDC175 CCDC3 CCDC60 CCDC68 CCDC74B CCDC78 CCDC8 CCDC85A CCDC88B CCDC88C CCK CCKBR CCM2L CCND1 CCND2 CCNI2 CCNO CCRL2 CD300A CD300LG CD34 CD70 CD72 CD8A CD8B CD93 CDA CDC42BPG CDC42EP5 CDC50B CDCA7 CDCP1 CDH1 CDH10 CDH15 CDH2 CDH20 CDH3 CDH5 CDH6 CDH7 CDH8 CDK1 CDKN2A CDKN2B CDKN2C CDO1 CDS1 CDT1 CEACAM21 CELF3 CELF4 CELF5 CELSR1 CELSR2 CENPA CENPF CENPM CENPV CEP170B CERKL CERS1 CES1 CFD CFTR CGREF1 CH25H CHD5 CHGB CHL1 CHMP4C CHN2 CHODL CHP2 CHRDL2 CHRM1 CHRM2 CHRNA3 CHRNA7 CHRNB2 CHRNB4 CHST13 CHST15 CHST6 CHST8 CIDEA CIITA CILP2 CIT CLCNKB CLDN11 CLDN23 CLDN3 CLDN5 CLDN7 CLEC11A CLEC14A CLGN CLIC5 CLIC6 CLMP CLPSL2 CLUL1 CLVS2 CNIH3 CNNM1 CNPY1 CNR1 CNTFR CNTN1 CNTN2 CNTN3 CNTN4 CNTN5 CNTNAP2 COBL COCH COL11A2 COL12A1 COL13A1 COL23A1 COL24A1 COL25A1 COL27A1 COL2A1 COL4A3 COL4A4 COL5A3 COL6A5 COL6A6 COL9A2 COLEC12 COLGALT2 COMP COX4I2 COX6B2 COXFA4L2 COXFA4L3 CPAMD8 CPLX1 CPM CPNE7 CPNE9 CPVL CPXM1 CPXM2 CPZ CR1 CR1L CR2 CRABP1 CRB2 CRB3 CREG2 CRHBP CRHR1 CRHR2 CRIP1 CRIP2 CRIP3 CRLF1 CRMP1 CRTAC1 CSF2RB CSMD2 CSMD3 CSPG4 CSPG5 CST6 CTHRC1 CTNNA2 CTNND2 CTSV CTU1 CUX2 CWH43 CXADR CXCL1 CXCL14 CXCL5 CXCL6 CXCR4 CYGB CYP1A1 CYP24A1 CYP26B1 CYP27B1 CYP2E1 CYP2J2 CYP2S1 CYP4F22 CYP4X1 CYS1 CYTH4 CYYR1 DAB1 DACT2 DACT3 DBX2 DCC DDX25 DEGS2 DENND1C DES DGKG DGKI DHDH DHX8 DIO3 DIRAS1 DIRAS2 DKK1 DKK2 DLGAP1 DLGAP3 DLK2 DLL1 DLL3 DLL4 DLX3 DLX6 DMGDH DMKN DMRT1 DMRT2 DMRT3 DNAAF3 DNAH10 DNAH11 DNAH12 DNAH14 DNAH8 DNAJC22 DNAJC6 DNER DNM1 DOC2A DOCK10 DOCK3 DOCK5 DOK6 DOK7 DPF1 DPP10 DPP4 DPP6 DPYS DPYSL2 DPYSL4 DPYSL5 DRAXIN DRC1 DRC11 DRC5 DRD1 DRD2 DRD4 DSC2 DSC3 DSCAML1 DSG2 DSP DTX1 DUOX1 DUOX2 DUOXA1 DUSP15 DUSP26 DUSP4 DYSF E2F2 E2F8 EBF2 EBF3 ECEL1 EDAR EDARADD EDIL3 EDN3 EEF1A2 EFCAB10 EFCC1 EFNA2 EFNA3 EFNA4-EFNA3 EFNA5 EFNB3 EFS EGFLAM EGR2 EGR3 ELAVL2 ELAVL3 ELAVL4 ELFN1 ELFN2 ELMO1 ELMOD1 ELOVL2 ELOVL7 EMB EMILIN3 EMX2 EN1 EN2 ENPP4 ENPP5 ENTPD3 EOMES EPB41L1 EPB41L4B EPCAM EPHA3 EPHA6 EPHA7 EPHB1 EPHB2 EPHX3 EPHX4 EPN3 EPO EPOR EPS8L1 ERBB3 ERBB4 ERC2 EREG ERG ERICH1 ESPNL ESR1 ESRP1 ESRP2 ESRRG ESYT3 ETNPPL ETV4 EVA1A EVPL EVX1 EXOC3L1 EYA1 EYA2 EYA4 F10 F11R F13A1 F2R F2RL1 F2RL3 F5 FABP5 FADD FAIM2 FAM110C FAM110D FAM111B FAM124A FAM131B FAM131C FAM135B FAM162B FAM163A FAM167A FAM169A FAM174B FAM181B FAM184B FAM222A FAM228A FAM43B FAM47E FAM90A1 FANCA FANCC FAT3 FAXC FBLIM1 FBLL1 FBLN1 FBLN2 FBLN7 FBN2 FBN3 FBP1 FBXL16 FBXL6 FBXO27 FBXO41 FEM1A FERMT1 FEV FFAR4 FGF11 FGF14 FGF19 FGF5 FGF8 FGF9 FGFR2 FGFR3 FGFR4 FHAD1 FHDC1 FHOD1 FHOD3 FIGLA FIGN FLI1 FLRT2 FLT1 FLT3 FLT4 FMN2 FNDC1 FNDC4 FOLH1 FOSL1 FOXA2 FOXA3 FOXB2 FOXD2 FOXD3 FOXE1 FOXF1 FOXG1 FOXI2 FOXL1 FOXN4 FOXO6 FOXQ1 FRAS1 FREM2 FREM3 FRMD3 FRMD5 FRRS1L FSD1 FSTL4 FSTL5 FUOM FUT2 FUT9 FXYD5 FXYD7 FZD10 FZD9 GABBR2 GABRA2 GABRA4 GABRA5 GABRB1 GABRB2 GABRB3 GABRD GABRG1 GAD1 GADL1 GAL GAL3ST3 GALNT14 GALNT16 GALNT3 GALNT9 GALNTL6 GALR1 GAMT GAP43 GATA3 GATA4 GATA5 GCH1 GCK GCNT2 GDA GDAP1L1 GDF1 GDF15 GDF6 GDF7 GDNF GFER GFI1 GFRA1 GFRA2 GFRA3 GGN GIMAP5 GIMAP8 GINS2 GIPC2 GIPR GJA3 GJA4 GJB2 GJB3 GJD2 GJD3 GLB1L3 GLDC GLDN GLI4 GLP1R GLP2R GLRA3 GLRB GLS2 GLT1D1 GNGT2 GOLGA7B GP1BB GP5 GPC5 GPC6 GPR12 GPR139 GPR150 GPR158 GPR160 GPR162 GPR176 GPR20 GPR37 GPR39 GPR4 GPR83 GPR88 GPRC5C GPRIN1 GPRIN2 GRAMD1B GRB7 GRHL1 GRHL3 GRIA1 GRIA2 GRID1 GRID2 GRID2IP GRIK1 GRIK3 GRIK4 GRIN2A GRIN2B GRIN2C GRIN2D GRIN3A GRIN3B GRIP1 GRM2 GRM3 GRM4 GRM7 GRM8 GRP GSC GSC2 GSTM5 GSTO2 GTSE1 GUCY2D HAGHL HAND2 HAP1 HAPLN1 HAPLN2 HAPLN3 HAPLN4 HAS2 HAS3 HBA1 HBA2 HCK HCN1 HCN2 HCN4 HCRTR1 HCRTR2 HECW1 HECW2 HES2 HES5 HES6 HEY1 HEY2 HEYL HHEX HHIP HID1 HIF3A HJURP HK2 HLA-DMB HLA-DOA HLA-DQA1 HLA-DQB1 HLA-G HLF HLX HMGA2 HMGCLL1 HMX1 HOOK1 HOPX HOXA11 HOXB2 HOXB3 HOXB4 HOXB5 HOXB6 HOXB7 HOXB8 HOXB9 HOXC10 HOXC11 HOXC13 HOXC4 HOXC5 HOXC6 HOXC8 HOXC9 HOXD1 HOXD10 HOXD11 HOXD13 HPCA HPCAL4 HPN HPSE HPSE2 HR HRH2 HRK HS3ST1 HS3ST2 HS3ST3A1 HS3ST3B1 HS3ST4 HS3ST5 HS6ST3 HSF4 HSPA12A HSPA12B HTR1B HTR1E HTR1F HTR4 HTR6 HTR7 HUNK ICA1 ICAM1 ICAM2 ICAM4 ICAM5 ID1 IFITM10 IFNLR1 IGDCC3 IGDCC4 IGF2 IGF2BP1 IGF2BP2 IGF2BP3 IGFBP1 IGFBPL1 IGFL4 IGSF10 IGSF21 IGSF9B IHH IKZF1 IKZF3 IL11 IL12RB2 IL17RB IL22RA1 IL27RA IL32 ILDR2 INA INHBB INSRR IQGAP2 IQGAP3 IRAK3 IRF4 IRF5 IRF6 IRF8 IRX2 IRX3 IRX4 IRX5 IRX6 ISL1 ISLR2 ISM1 ISM2 ITGA11 ITGA4 ITGA7 ITGA8 ITGB2 ITGB4 ITGBL1 ITM2C ITPKA ITPR3 ITPRIPL1 IZUMO1 JAG2 JAK3 JAKMIP1 JPH1 JPH2 JPH3 JPH4 KANK3 KANK4 KAZALD1 KAZN KBTBD11 KBTBD13 KCNA1 KCNA3 KCNA4 KCNA5 KCNA6 KCNB1 KCNB2 KCNC1 KCNC2 KCNC3 KCNC4 KCND2 KCNF1 KCNG1 KCNG2 KCNG3 KCNH3 KCNH4 KCNH5 KCNH7 KCNH8 KCNIP2 KCNJ11 KCNJ12 KCNJ2 KCNJ3 KCNJ4 KCNJ5 KCNJ6 KCNK1 KCNK12 KCNK13 KCNK15 KCNK17 KCNK2 KCNK3 KCNK5 KCNK9 KCNMB4 KCNN1 KCNN2 KCNQ1 KCNQ3 KCNQ4 KCNQ5 KCNS1 KCNS2 KCNS3 KCTD1 KCTD14 KCTD16 KCTD19 KCTD8 KDELR1 KDELR3 KHDRBS2 KIAA1671 KIAA1755 KIF18B KIF19 KIF1A KIF26A KIF5A KIF5C KIRREL2 KIRREL3 KL KLF15 KLHDC7B KLHL30 KLHL33 KLHL35 KLHL40 KLK1 KLK10 KLK13 KNDC1 KREMEN2 KRT18 KRT19 KRT222 KRT7 KRTCAP2 L1TD1 L3MBTL4 LAD1 LAMA1 LAMA5 LAMC2 LAMP3 LAMP5 LBX2 LCK LCP1 LEF1 LEMD1 LFNG LGI3 LGR5 LGR6 LHCGR LHX4 LHX6 LHX9 LIF LINGO1 LINGO3 LIPG LMO2 LMTK1 LMTK3 LMX1A LMX1B LPAR1 LPAR2 LRAT LRCOL1 LRFN1 LRFN2 LRFN5 LRG1 LRP1B LRRC10B LRRC25 LRRC3 LRRC38 LRRC3B LRRC43 LRRC4B LRRC4C LRRC55 LRRC56 LRRC7 LRRC71 LRRC8E LRRC9 LRRN2 LRRTM1 LRRTM3 LSAMP LSR LTBP2 LTF LTK LUZP2 LY6H LY6K LY75 LY75-CD302 LYN LYPD1 LYPD3 LYPD6 M1AP MAFB MAG MAK MAL MALL MANEAL MAP1LC3C MAP3K9 MAP6 MAP7 MAP9 MAPK13 MAPK15 MAPK8IP2 MAPRE2 MAPT MARVELD3 MAST1 MAST3 MAST4 MAT1A MATK MATN3 MCAM MCF2L MCIDAS MCOLN2 MCTP1 MCTP2 MDFI MECOM MEGF10 MEGF11 MEGF6 MEGF8 MEI4 MEIS3 MEOX2 MESP1 MET MFAP2 MFNG MFSD2B MFSD6L MGARP MGAT3 MGAT5B MGLL MICB MIXL1 MKI67 MKX MLPH MLXIPL MME MMP17 MMP23B MMP25 MMP9 MN1 MOGAT1 MPPED1 MPZL2 MPZL3 MROH6 MSC MSI1 MSLN MSX1 MSX2 MT1A MT1F MT1G MT1M MTMR6 MTMR7 MUC12 MYBL2 MYCL MYCN MYH11 MYO10 MYO5B MYO5C MYO7A MYOCD MYOM2 MYRF MYRIP N4BP3 NAGS NALCN NAV2 NAV3 NCCRP1 NCMAP NDNF NDST3 NDUFB10 NECAB1 NEFH NEFM NELL1 NELL2 NETO1 NETO2 NFAM1 NFATC2 NFE2L3 NGF NIPAL1 NIPAL4 NKAIN1 NKAIN2 NKAIN3 NKAIN4 NKD2 NKPD1 NKX2-4 NKX3-1 NKX3-2 NKX6-1 NLRP3 NLRP6 NMNAT2 NMNAT3 NMUR1 NOG NOL4 NOM1 NOS1 NOS1AP NOTCH3 NOTCH4 NOTUM NOVA2 NPAS1 NPAS4 NPB NPFFR1 NPFFR2 NPM2 NPNT NPPC NPR3 NPTX1 NPTX2 NPTXR NPW NPY NPY1R NPY5R NR5A2 NR6A1 NRCAM NRG1 NRG3 NRIP3 NRN1 NRROS NRTN NRXN1 NRXN2 NRXN3 NSG1 NSUN7 NT5C1A NTF3 NTM NTN3 NTNG1 NTRK2 NTRK3 NUP210 NXPH2 NXPH4 OAS2 OASL OCA2 OCIAD2 OCLN OGDHL OLFM2 ONECUT2 OPCML OPRK1 OSR1 OSR2 OTOP2 OTX1 OVOL1 OVOL2 OXCT2 OXGR1 OXT OXTR P2RX5 P2RY2 PABPC3 PACSIN1 PADI2 PALM3 PANK4 PANX2 PAPOLB PAQR4 PAQR5 PARD6B PARM1 PAX1 PAX2 PAX5 PAX8 PAX9 PBX4 PCDH1 PCDH10 PCDH17 PCDH8 PCDHA13 PCDHA2 PCDHA3 PCDHA6 PCDHA9 PCDHB1 PCGF1 PCLO PCOLCE2 PCP4L1 PCSK1 PCSK2 PCSK9 PDE10A PDE11A PDE1C PDE2A PDE3B PDE4D PDE8B PDGFB PDGFD PDGFRA PDPN PDZRN4 PEG10 PENK PEX5L PF4 PGAM2 PGBD5 PGF PHF21B PHLDA2 PHOSPHO1 PHYHIPL PIANP PID1 PIEZO2 PIK3AP1 PIK3CD PIK3R5 PIP5K1B PIP5KL1 PITPNM3 PITX1 PKDREJ PKHD1L1 PKIA PKIB PKMYT1 PKP1 PKP2 PKP3 PLA2G2C PLA2G5 PLA2G7 PLAC9 PLAG1 PLCB2 PLCXD3 PLD5 PLEK2 PLEKHD1 PLEKHG5 PLEKHN1 PLIN4 PLIN5 PLK5 PLLP PLVAP PLXNA4 PNMA2 PNMT PNPLA3 PODXL2 POMC POPDC3 POU2AF1 POU2F2 POU3F1 PPFIA2 PPL PPM1E PPP1R14C PPP1R16A PPP1R16B PPP1R1A PPP1R36 PPP4R4 PRDM6 PRDM8 PREX1 PREX2 PRICKLE2 PRKCH PRKCQ PRKCZ PRKG2 PROB1 PROK2 PROM1 PROSER2 PROX1 PRPH PRR15 PRR18 PRR5-ARHGAP8 PRR5L PRRG4 PRRT4 PRRX1 PRRX2 PRSS12 PRSS16 PRSS22 PRSS3 PRSS8 PRTN3 PSD PSD2 PTGDR PTGER1 PTGER3 PTGER4 PTGS1 PTHLH PTK2B PTK6 PTPN3 PTPN5 PTPRN2 PTPRO PTPRT PTPRZ1 PVALB PYCR1 QRFPR R3HCC1 RAB37 RAB39A RAB3B RAB3C RAB6C RAC2 RAC3 RAD21L1 RAET1G RAMP1 RAMP2 RAMP3 RANBP17 RAP1GAP RAPGEF5 RASAL3 RASEF RASGEF1A RASGRF1 RASGRF2 RASGRP1 RASL10A RASL12 RASSF10 RASSF6 RAX2 RBFOX1 RBM11 RBM20 RBM4 RBM47 RBMS3 RBP4 RBP7 RDH13 REEP1 REEP6 RELN RET RGCC RGL3 RGPD8 RGS11 RGS6 RGS7 RGS7BP RGS9 RGS9BP RHBDL1 RHBDL3 RHOV RHPN2 RIC3 RIMKLA RIMS1 RIMS3 RIMS4 RIPK3 RIPK4 RIPPLY2 RIPPLY3 RND1 RNF157 RNF175 RNF182 RNF207 RNF212 RNF39 ROBO2 ROBO3 ROPN1B RPH3AL RPL30 RPL38 RPP25 RPRM RPRML RPS16 RPS6KA1 RRAD RRM2 RSPO1 RSPO2 RSPO3 RSPO4 RTKN RTN1 RTN4RL1 RTN4RL2 RUFY4 RUNDC3A RUNX1 RUNX2 RXRG RYR2 RYR3 S1PR1 S1PR5 SACK1B SACK1H SALL1 SALL4 SAMD10 SAMD12 SAMD14 SATB2 SBK1 SBSPON SCAMP5 SCAND3 SCG5 SCGB3A1 SCIN SCN2B SCN4B SCN5A SCN8A SCN9A SCNN1B SCNN1G SCUBE1 SCUBE3 SDC1 SDK2 SDR16C5 SDR42E1 SDR42E2 SEC31B SEL1L3 SEMA3A SEMA3D SEMA5A SEMA5B SEMA6B SEMA6D SEMA7A SERINC2 SERPINB9 SERPINE2 SERTM1 SEZ6L SEZ6L2 SFRP1 SFRP2 SFRP5 SFTPC SGCE SGCZ SGPP2 SGSM1 SH2D3A SH2D5 SH3GL2 SH3GL3 SH3TC1 SHANK1 SHANK3 SHC3 SHE SHH SHISA2 SHISA3 SHISA6 SHISA9 SHOX2 SIAH3 SIDT1 SIGLEC15 SIM2 SIX2 SKAP1 SKAP2 SKOR1 SLC10A4 SLC12A5 SLC12A8 SLC15A1 SLC16A13 SLC16A3 SLC16A6 SLC16A8 SLC17A7 SLC1A2 SLC1A3 SLC1A6 SLC22A15 SLC22A16 SLC22A3 SLC22A31 SLC24A2 SLC25A48 SLC26A5 SLC27A2 SLC27A6 SLC29A2 SLC29A4 SLC2A14 SLC30A10 SLC30A2 SLC34A2 SLC35F1 SLC35F3 SLC38A11 SLC38A4 SLC46A2 SLC47A1 SLC4A11 SLC4A3 SLC4A8 SLC52A1 SLC5A2 SLC5A7 SLC6A1 SLC6A11 SLC6A15 SLC6A17 SLC6A2 SLC6A20 SLC6A3 SLC6A4 SLC7A14 SLC7A4 SLC7A5 SLC8A2 SLC8A3 SLC9A2 SLCO2A1 SLCO4A1 SLCO4C1 SLFN11 SLIT1 SLIT2 SLIT3 SLITRK1 SLITRK3 SLITRK5 SMAGP SMC1B SMC4 SMKR1 SMOC1 SMOC2 SMPDL3B SMTNL2 SNAI3 SNCA SNCB SNTB1 SNTG2 SNX10 SNX20 SNX22 SNX31 SORCS1 SORCS2 SORCS3 SORL1 SORT1 SOWAHA SOWAHB SOX11 SOX17 SOX18 SOX2 SOX21 SOX30 SOX7 SOX8 SOX9 SP5 SP6 SP9 SPAG17 SPAG6 SPATA18 SPESP1 SPHK1 SPINT2 SPNS2 SPOCD1 SPOCK1 SPOCK2 SPOCK3 SPON2 SPRY1 SPRY4 SPSB4 SPTSSB SRL SRP68 SRRM4 SSTR1 SSTR2 ST14 ST6GAL2 ST6GALNAC1 ST6GALNAC2 ST6GALNAC5 ST8SIA2 ST8SIA4 ST8SIA5 ST8SIA6 STAC STAC2 STAT4 STC1 STC2 STEAP1B STEAP4 STK3 STMN2 STRA6 STRIP2 STX1B STXBP2 STXBP5L STYK1 SULF1 SULT1A1 SULT4A1 SUSD4 SUSD5 SV2B SV2C SVOPL SYBU SYCP2L SYK SYN3 SYNDIG1 SYNDIG1L SYNGR3 SYNM SYPL2 SYT1 SYT10 SYT13 SYT14 SYT16 SYT17 SYT2 SYT3 SYT5 SYT7 SYT9 TAC1 TACC3 TACR1 TACR3 TACSTD2 TAF3 TAL1 TBC1D10C TBX1 TBX15 TBX18 TBX2 TBX21 TC2N TCEA2 TCF15 TCF20 TCF21 TCF23 TCF24 TCF7 TDRD10 TDRD5 TDRKH TEKT1 TEKT2 TENM4 TF TFAP2A TFAP2C TFAP2E TFCP2L1 TFPI2 TGFA TGFBR3L THBD THBS4 THSD1 THSD7B THY1 TIAM1 TIGD3 TINCR TJP1 TJP3 TLL1 TLR2 TM6SF1 TM6SF2 TM7SF2 TMC6 TMC7 TMC8 TMEFF2 TMEM102 TMEM108 TMEM119 TMEM121 TMEM130 TMEM132A TMEM132C TMEM132E TMEM145 TMEM150C TMEM151A TMEM151B TMEM163 TMEM176A TMEM176B TMEM178B TMEM181 TMEM196 TMEM200C TMEM215 TMEM229A TMEM233 TMEM38B TMEM52 TMEM59L TMEM61 TMEM63C TMEM74B TMPRSS2 TNF TNFRSF10A TNFRSF10C TNFRSF11A TNFRSF11B TNFRSF12A TNFRSF13C TNFRSF18 TNFRSF1B TNFRSF4 TNFRSF8 TNFSF11 TNFSF9 TNK1 TNR TNRC6A TOM1L1 TOP2A TOX TOX2 TOX3 TP73 TPM1 TRABD2B TRAPPC5 TRH TRHDE TRIB3 TRIM17 TRIM36 TRIM58 TRIM61 TRIM71 TRIM9 TRNP1 TRPA1 TRPV2 TRPV3 TSHR TSHZ2 TSLP TSPAN11 TSPAN13 TSSK6 TTC22 TTC6 TTC9 TTLL6 TTLL9 TTPA TTYH1 TUBA4A TUBA4B TUBB2B TUBB4A TULP1 TVP23A TWIST1 TWIST2 TYMP TYMS UBE2QL1 UBXN10 UCHL1 UCN UGT8 ULBP1 ULBP2 UNC13C UNC5A UNC5B UNC5D UNC80 UNG USP43 USP6 UST VANGL2 VAT1L VAV1 VAV3 VAX2 VCAN VENTX VGF VIPR2 VMO1 VSIG2 VSNL1 VSTM2A VSTM2B VSTM2L VWA2 VWA5B2 VWC2 VWCE VWDE WBP2NL WDR72 WDR86 WFDC1 WFDC2 WFIKKN2 WIF1 WNK4 WNT10A WNT10B WNT11 WNT16 WNT2 WNT3 WNT3A WNT4 WNT6 WNT7A WNT9B WSCD1 WSCD2 WT1 WWC1 XKR4 XKR6 YBX2 ZAR1 ZBTB32 ZDBF2 ZDHHC11B ZDHHC22 ZEB2 ZFHX2 ZFPM1 ZFR2 ZFYVE28 ZMAT4 ZNF114 ZNF223 ZNF232 ZNF296 ZNF365 ZNF385B ZNF556 ZNF695 ZNF729 ZNF732 ZNF804A ZNF804B ZSCAN1 ZYG11A
Column: 41467_2025_59646_MOESM5_ESM.xlsx-Myometrium_bivalent_genes-gene

Genes (743): A1BG AARD ABCB4 ABCC3 ABI3 ACKR1 ACOT12 ACP7 ACTC1 ACVRL1 ADAM11 ADAM12 ADAM8 ADAMTS17 ADAMTS19 ADAMTS2 ADAP1 ADCY2 ADGRL4 ADRA1D ADRA2A ADRB2 AGMAT AGTR1 ALCAM ALDH1A3 ALDH1L1 ALKAL2 ALOX12 ALOX5 ALS2CL AMPH ANKRD24 ANKRD33 ANKRD33B ANKRD45 ANO1 ANO8 ANXA2R AP3B2 APCDD1L AQP6 ARC ARHGAP22 ARHGAP29 ARHGAP30 ARHGEF15 ARNT2 ASIC1 ASPM ASRGL1 ASXL3 ATF3 ATP1B2 AVPR1A AXL B4GALNT1 BAIAP2L1 BAMBI BCAN BCL11A BCL2L11 BDH1 BDNF BHMT BHMT2 BICC1 BIRC5 BMAL2 BMP1 BMP2 BMP4 BMP6 BMP8A BMPER BRSK1 BST2 BUB3 C19orf38 C1QTNF1 C3orf80 C4orf50 C7orf57 C9orf50 CA12 CA2 CABP1 CACNA1D CACNA1G CAMK2N1 CARD10 CARD11 CARMIL3 CASZ1 CBARP CBX2 CBX4 CBX8 CCBE1 CCDC175 CCDC184 CCDC8 CCDC85A CCDC88C CCM2L CCND1 CCND2 CCRL2 CD8B CD93 CDH2 CDH3 CDH5 CDKN2B CDKN2C CDO1 CDS1 CDT1 CEACAM21 CELSR2 CEMIP CENPA CENPF CENPM CENPV CEP170B CFAP300 CFAP73 CFAP95 CH25H CHMP4C CHRM2 CHRNA7 CHRNB4 CHST15 CLDN11 CLDN23 CLGN CLMP CNR1 CNTN3 CNTN4 CNTN5 COBL COL12A1 COL13A1 COL23A1 COL24A1 COL25A1 COL27A1 COL6A5 COLEC12 COLGALT2 COX4I2 CPM CPXM1 CPXM2 CRB3 CRHR1 CSF2RB CSMD3 CSPG4 CTHRC1 CTSV CTU1 CXADR CYGB CYS1 DACT2 DACT3 DENND1C DES DEUP1 DGKI DHX8 DIRAS1 DIRAS2 DMGDH DMKN DNAH14 DOCK3 DOK6 DPP4 DPP6 DPYS DSC2 DSG2 DUSP15 DUSP4 E2F2 EBF3 EDIL3 EFNB3 EFS EGR2 ELFN1 ELMO1 ELMOD1 EMX2 EPB41L1 EPHA6 EPHA7 EPHB1 EPHX4 EPO EPS8L1 ERBB3 ERC2 ERICH1 ESPNL ESR1 ETNPPL ETV4 EVA1A F10 F2R FABP5 FADD FAIM2 FAM110C FAM111B FAM124A FAM131B FAM181B FAM222A FAM241B FAM47E FAM90A1 FANCA FAT3 FAXC FBLIM1 FBLL1 FBLN1 FBLN7 FBN2 FBXL6 FBXO27 FBXO41 FEM1A FGF11 FGF9 FGFR2 FGFR3 FHDC1 FHOD1 FIGN FLI1 FLRT2 FNDC1 FNDC10 FNDC4 FOLH1 FOSL1 FRAS1 FRRS1L FUT2 FXYD5 GABRA2 GAL3ST3 GALNT13 GALNT14 GALNT16 GALNT17 GAMT GCH1 GCK GDF6 GDF7 GFRA2 GGN GINS2 GLI4 GLP2R GLRB GLS2 GPC6 GPR139 GPR162 GPR176 GPR20 GPRIN1 GRHL1 GRIA2 GRID1 GRIP1 GRM2 GRM7 GSTO2 GTSE1 H1-3 H2AC7 H2BC13 H3C4 H4C11 HAND2 HECW2 HES6 HEY1 HEY2 HEYL HHEX HIF3A HJURP HK2 HLA-DMB HLA-DOA HLA-DQA1 HOPX HOXA11 HOXB3 HOXB5 HOXB8 HOXC10 HOXD1 HOXD11 HPN HPSE HS3ST5 HSF4 HSPA12A HSPA12B HTR1E HUNK ID1 IGDCC3 IGDCC4 IGSF9B IL17RB IL27RA IL32 ILDR2 INSYN1 IQGAP2 IRF6 ISM2 ITGA11 ITGA7 ITGB2 ITM2C ITPKA IZUMO1 JAKMIP1 JPH1 JPH2 JPH4 KBTBD11 KCNA4 KCNB1 KCNC1 KCNC4 KCND2 KCNG1 KCNG3 KCNH3 KCNH7 KCNJ12 KCNK1 KCNK2 KCNMB4 KCNN2 KCNQ3 KCNQ4 KCNS3 KCTD1 KCTD19 KCTD8 KDELR3 KIAA1671 KIF5A KIF5C KLF15 KNDC1 KRT19 KRT7 KRTCAP2 L3MBTL4 LAMA1 LAMA5 LCP1 LFNG LGI3 LINGO1 LMNTD2 LPAR1 LRFN1 LRG1 LRRC4B LRRC4C LRRC7 LRRN2 LRRTM3 LSAMP LTBP2 LTF LUZP2 LY6K LYPD6 M1AP MAFB MAG MANEAL MAP3K9 MAP9 MAPK8IP2 MAPRE2 MARCHF10 MARCHF9 MAST1 MAST4 MATN3 MCAM MCF2L MCTP2 MDFI MEI4 MEIS3 MELTF MESP1 MET MFAP2 MFNG MFSD6L MGAT3 MGLL MICB MLPH MMP17 MMP23B MN1 MPZL2 MSC MT1M MTMR6 MUC12 MYCL MYO10 MYOCD MYRF NAV2 NAV3 NDNF NDUFB10 NECAB1 NETO2 NFATC2 NGF NHERF1 NIPAL1 NIPAL4 NKAIN2 NKAIN3 NKX3-1 NOG NOM1 NOS1AP NOTCH3 NOTCH4 NPAS4 NPFFR2 NPNT NPTXR NPW NPY1R NR6A1 NRCAM NRG1 NRIP3 NRXN2 NRXN3 NSUN7 NTN3 NTNG1 NTRK3 OSR1 OSR2 OXCT2 PACSIN1 PAK6 PANX2 PARD6B PARM1 PAX8 PCDH10 PCGF1 PCLAF PCLO PCOLCE2 PDE8B PDGFD PEAK3 PEG10 PGAP4 PGBD5 PGF PHLDA2 PIANP PID1 PITPNM3 PKDREJ PKHD1L1 PKIB PKP2 PLA2G5 PLA2G7 PLCB2 PLIN4 PLLP PLPP2 PLPPR4 PLVAP PLXNA4 PNPLA3 PPFIA2 PPM1E PPP1R16A PPP1R1A PPP4R4 PRDM8 PREX2 PRICKLE2 PROX1 PRPH PRRG4 PRRT4 PRRX1 PRRX2 PRSS8 PRXL2A PTGER3 PTGER4 PTHLH PTPRN2 PTPRZ1 PYCR1 R3HCC1 RAC2 RAET1G RAMP1 RAMP2 RANBP17 RAP1GAP RASGRF2 RASL12 RBM4 RBM47 RDH13 REEP6 RETREG1 RGPD8 RGS7 RHBDL3 RHOV RHPN2 RIC3 RIMKLA RIMS3 RIPK3 RIPPLY2 RNF207 ROBO2 ROBO3 ROPN1B RPH3AL RPL30 RPL38 RPP25 RPRM RPS16 RPS6KA1 RRAD RSPO3 RTKN RTN4RL1 RUBCNL RUNDC3A RUNX1 RYR3 S1PR1 SALL1 SALL4 SAMD14 SATB2 SBSPON SCAMP5 SCAND3 SCN4B SCN5A SCN9A SDC1 SEC31B SEL1L3 SEMA5A SEMA6D SEMA7A SEPTIN5 SERPINE2 SEZ6L2 SFTPC SGCE SGSM1 SH2D5 SH3GL3 SH3TC1 SHANK1 SHANK3 SHC3 SHTN1 SIX2 SKAP1 SLC16A13 SLC16A3 SLC16A6 SLC1A2 SLC1A3 SLC22A16 SLC24A2 SLC27A6 SLC47A1 SLC4A3 SLC5A2 SLC68A1 SLC8A2 SLFN11 SLIT2 SLIT3 SLITRK3 SMAGP SMC4 SMKR1 SMOC2 SMPDL3B SNCA SNX10 SNX20 SORCS2 SORL1 SORT1 SPATA18 SPOCK1 SPON2 SPRY1 SPRY4 SPSB4 SPTSSB SRL ST6GAL2 ST6GALNAC1 ST8SIA4 STAC STAC2 STK3 STRIP2 STUM STXBP5L SULF1 SUSD5 SYNM SYPL2 SYT1 SYT9 TACC3 TAF3 TBC1D10C TBX2 TC2N TCEA2 TCF20 TCF21 TCF23 TCF7 TDRKH TEKT2 TESMIN TFAP2C TFAP2E TFPI2 THSD1 THY1 TIGD3 TJP1 TM6SF2 TM7SF2 TMC7 TMEM102 TMEM108 TMEM121 TMEM132A TMEM181 TMEM215 TMEM266 TMEM52 TNF TNFRSF10A TNFRSF18 TNR TNRC6A TOM1L1 TOP2A TOX TOX2 TPM1 TRHDE TRIB3 TRIM36 TRIM9 TRNP1 TSPAN11 TSPAN13 TSSK6 TTLL9 TTPA TVP23A TWIST1 TWIST2 TYMP TYMS UNC5B UNC5D UNG UST VANGL2 VIPR2 VSIG2 VSNL1 VWCE WDR86 WFDC1 WFIKKN2 WNT11 WNT16 WNT2 WSCD2 WT1 XKR6 ZFHX2 ZNF223 ZNF296 ZNF365 ZNF695 ZNF804A ZNF804B ZSCAN1
Column: 41467_2025_59646_MOESM5_ESM.xlsx-MED12_activated_repressed-Gene_symbol

Genes (752): A1BG AARD ABCB4 ABCC3 ABI3 ACKR1 ACOT12 ACP7 ACTC1 ACVRL1 ADAM11 ADAM12 ADAM8 ADAMTS17 ADAMTS19 ADAMTS2 ADAP1 ADCY2 ADGRL4 ADRA1D ADRA2A ADRB2 AGMAT AGTR1 ALCAM ALDH1A3 ALDH1L1 ALKAL2 ALOX12 ALOX5 ALS2CL AMPH ANKRD24 ANKRD33 ANKRD33B ANKRD45 ANO1 ANO8 ANXA2R AP3B2 APCDD1L AQP6 ARC ARHGAP22 ARHGAP29 ARHGAP30 ARHGEF15 ARNT2 ASIC1 ASPM ASRGL1 ASXL3 ATF3 ATP1B2 AVPR1A AXL B4GALNT1 BAIAP2L1 BAMBI BCAN BCL11A BCL2L11 BDH1 BDNF BHMT BHMT2 BICC1 BIRC5 BMAL2 BMP1 BMP2 BMP4 BMP6 BMP8A BMPER BRSK1 BST2 BUB3 C19orf38 C1QTNF1 C3orf80 C4orf50 C7orf57 C9orf50 CA12 CA2 CABP1 CACNA1D CACNA1G CAMK2N1 CARD10 CARD11 CARMIL3 CASZ1 CBARP CBX2 CBX4 CBX8 CCBE1 CCDC175 CCDC184 CCDC194 CCDC8 CCDC85A CCDC88C CCM2L CCND1 CCND2 CCRL2 CD8B CD93 CDH2 CDH3 CDH5 CDKN2B CDKN2C CDO1 CDS1 CDT1 CEACAM21 CELSR2 CEMIP CENPA CENPF CENPM CENPV CEP170B CFAP300 CFAP73 CFAP95 CH25H CHMP4C CHRM2 CHRNA7 CHRNB4 CHST15 CLDN11 CLDN23 CLGN CLMP CNR1 CNTN3 CNTN4 CNTN5 COBL COL12A1 COL13A1 COL23A1 COL24A1 COL25A1 COL27A1 COL6A5 COLEC12 COLGALT2 COX4I2 CPM CPXM1 CPXM2 CRB3 CRHR1 CSF2RB CSMD3 CSPG4 CTHRC1 CTSV CTU1 CXADR CYGB CYS1 DACT2 DACT3 DENND1C DES DEUP1 DGKI DHX8 DIRAS1 DIRAS2 DMGDH DMKN DNAH14 DOCK3 DOK6 DPP4 DPP6 DPYS DSC2 DSG2 DUSP15 DUSP4 E2F2 EBF3 EDIL3 EFNB3 EFS EGR2 ELFN1 ELMO1 ELMOD1 EMX2 EPB41L1 EPHA6 EPHA7 EPHB1 EPHX4 EPO EPS8L1 ERBB3 ERC2 ERICH1 ESPNL ESR1 ETNPPL ETV4 EVA1A EXOC3L2 F10 F2R FABP5 FADD FAIM2 FAM110C FAM111B FAM124A FAM131B FAM181B FAM222A FAM241B FAM47E FAM90A1 FANCA FAT3 FAXC FBLIM1 FBLL1 FBLN1 FBLN7 FBN2 FBXL6 FBXO27 FBXO41 FEM1A FGF11 FGF9 FGFR2 FGFR3 FHDC1 FHOD1 FIGN FLI1 FLRT2 FNDC1 FNDC10 FNDC4 FOLH1 FOSL1 FRAS1 FRRS1L FUT2 FXYD5 GABRA2 GAL3ST3 GALNT14 GALNT16 GALNT17 GAMT GCH1 GCK GDF6 GDF7 GFRA2 GGN GINS2 GLI4 GLP2R GLRB GLS2 GPC6 GPR139 GPR162 GPR176 GPR20 GPRIN1 GRHL1 GRIA2 GRID1 GRIP1 GRM2 GRM7 GSTO2 GTSE1 H1-3 H2AC14 H2AC7 H2AC8 H2BC10 H2BC13 H2BC7 H3C10 H3C4 H4C11 HAND2 HECW2 HES6 HEY1 HEY2 HEYL HHEX HIF3A HJURP HK2 HLA-DMB HLA-DOA HLA-DQA1 HOPX HOXA11 HOXB3 HOXB5 HOXB8 HOXC10 HOXD1 HOXD11 HPN HPSE HS3ST5 HSF4 HSPA12A HSPA12B HTR1E HUNK ID1 IGDCC3 IGDCC4 IGSF9B IL17RB IL27RA IL32 ILDR2 INSYN1 IQGAP2 IRF6 ISM2 ITGA11 ITGA7 ITGB2 ITM2C ITPKA IZUMO1 JAKMIP1 JPH1 JPH2 JPH4 KBTBD11 KCNA4 KCNB1 KCNC1 KCNC4 KCND2 KCNG1 KCNG3 KCNH3 KCNH7 KCNJ12 KCNK1 KCNK2 KCNMB4 KCNN2 KCNQ3 KCNQ4 KCNS3 KCTD1 KCTD19 KCTD8 KDELR3 KIAA1671 KIF5A KIF5C KLF15 KNDC1 KRT19 KRT7 KRTCAP2 L3MBTL4 LAMA1 LAMA5 LCP1 LFNG LGI3 LINC02798 LINGO1 LMNTD2 LPAR1 LRFN1 LRG1 LRRC4B LRRC4C LRRC7 LRRN2 LRRTM3 LSAMP LTBP2 LTF LUZP2 LY6K LYPD6 M1AP MAFB MAG MANEAL MAP3K9 MAP9 MAPK8IP2 MAPRE2 MARCHF10 MARCHF9 MAST1 MAST4 MATN3 MCAM MCF2L MCTP2 MDFI MEI4 MEIS3 MELTF MESP1 MET MFAP2 MFNG MFSD6L MGAT3 MGLL MICB MLPH MMP17 MMP23B MN1 MPZL2 MSC MSL3B MT1M MTMR6 MUC12 MYCL MYO10 MYOCD MYRF NAV2 NAV3 NDNF NDUFB10 NECAB1 NETO2 NFATC2 NGF NHERF1 NIPAL1 NIPAL4 NKAIN2 NKAIN3 NKX3-1 NOG NOM1 NOS1AP NOTCH3 NOTCH4 NPAS4 NPFFR2 NPNT NPTXR NPW NPY1R NR6A1 NRCAM NRG1 NRIP3 NRXN2 NRXN3 NSUN7 NTN3 NTNG1 NTRK3 OSR1 OSR2 OXCT2 PACSIN1 PANX2 PARD6B PARM1 PAX8 PCDH10 PCDH20 PCGF1 PCLAF PCLO PCOLCE2 PDE8B PDGFD PEAK3 PEG10 PGAP4 PGBD5 PGF PHF24 PHLDA2 PIANP PID1 PITPNM3 PKDREJ PKHD1L1 PKIB PKP2 PLA2G5 PLA2G7 PLCB2 PLIN4 PLLP PLPP2 PLPPR4 PLVAP PLXNA4 PNPLA3 PPFIA2 PPM1E PPP1R16A PPP1R1A PPP4R4 PRDM8 PREX2 PRICKLE2 PROX1 PRPH PRRG4 PRRT4 PRRX1 PRRX2 PRSS8 PRXL2A PTGER3 PTGER4 PTHLH PTPRN2 PTPRZ1 PYCR1 R3HCC1 RAC2 RAET1G RAMP1 RAMP2 RANBP17 RAP1GAP RASGRF2 RASL12 RBM4 RBM47 RDH13 REEP6 RETREG1 RGPD8 RGS7 RHBDL3 RHOV RHPN2 RIC3 RIMKLA RIMS3 RIPK3 RIPPLY2 RNF207 ROBO2 ROBO3 ROPN1B RPH3AL RPL30 RPL38 RPP25 RPRM RPS16 RPS6KA1 RRAD RSPO3 RTKN RTN4RL1 RUBCNL RUNDC3A RUNX1 RYR3 S1PR1 SALL1 SALL4 SAMD14 SATB2 SBSPON SCAMP5 SCAND3 SCN4B SCN5A SCN9A SDC1 SEC31B SEL1L3 SEMA5A SEMA6D SEMA7A SEPTIN5 SERPINE2 SEZ6L2 SFTPC SGCE SGSM1 SH2D5 SH3GL3 SH3TC1 SHANK1 SHANK3 SHC3 SHTN1 SIX2 SKAP1 SLC16A13 SLC16A3 SLC16A6 SLC1A2 SLC1A3 SLC22A16 SLC24A2 SLC27A6 SLC47A1 SLC4A3 SLC5A2 SLC68A1 SLC8A2 SLFN11 SLIT2 SLIT3 SLITRK3 SMAGP SMC4 SMKR1 SMOC2 SMPDL3B SNCA SNX10 SNX20 SORCS2 SORL1 SORT1 SPATA18 SPOCK1 SPON2 SPRY1 SPRY4 SPSB4 SPTSSB SRL ST6GAL2 ST6GALNAC1 ST8SIA4 STAC STAC2 STK3 STRIP2 STUM STXBP5L SULF1 SUSD5 SYNM SYPL2 SYT1 SYT9 TACC3 TAF3 TBC1D10C TBX2 TC2N TCEA2 TCF20 TCF21 TCF23 TCF7 TDRKH TEKT2 TESMIN TFAP2C TFAP2E TFPI2 THSD1 THY1 TIGD3 TJP1 TM6SF2 TM7SF2 TMC7 TMEM102 TMEM108 TMEM121 TMEM132A TMEM181 TMEM215 TMEM266 TMEM52 TNF TNFRSF10A TNFRSF18 TNR TNRC6A TOM1L1 TOP2A TOX TOX2 TPM1 TRHDE TRIB3 TRIM36 TRIM9 TRNP1 TSPAN11 TSPAN13 TSSK6 TTLL9 TTPA TVP23A TWIST1 TWIST2 TYMP TYMS UNC5B UNC5D UNG UST VANGL2 VIPR2 VSIG2 VSNL1 VWCE WDR86 WFDC1 WFIKKN2 WNT11 WNT16 WNT2 WSCD2 WT1 XKR6 ZFHX2 ZNF223 ZNF296 ZNF365 ZNF695 ZNF804A ZNF804B ZSCAN1
Column: 41467_2025_59646_MOESM5_ESM.xlsx-MED12_activated_repressed-Ensembl_ID

Genes (244): ADAMTS17 ADAMTS2 ADAMTS8 ADAMTSL3 ADAMTSL5 ADCY2 ADCY4 ADRA1D ADRB2 AGTR1 ALCAM ALDH1L1 ALOX12 ANO8 ANXA2R ASIC1 ASRGL1 AXL BAIAP2L1 BCL2L11 BHMT BIRC5 BMAL2 BMP1 BMP2 BRSK1 BST2 C16orf54 CABP1 CACNA1H CARMIL3 CASZ1 CCDC74B CCDC8 CCDC85A CCDC88C CCND1 CCND2 CDH5 CDKN2C CDT1 CENPF CENPM CENPV CFAP144 CFAP300 CIITA CLDN11 COL12A1 COLEC12 COLGALT2 COX4I2 CRACDL CRB2 CRB3 CTU1 DACT3 DENND1C DMKN DNAH14 DOCK5 DUSP15 EFS EMX2 EPHB1 ERICH1 ESR1 EVA1A F2R FADD FAM111B FAM124A FAM174B FANCA FAXC FBXO27 FEM1A FGFR2 FHOD1 FNDC4 FOLH1 FOXO6 FRAS1 GAMT GCH1 GGN GLP2R GLRB GP5 GPRIN1 H1-3 H2AC7 H3C4 H4C11 HAS3 HES6 HJURP HLA-DQA1 HOPX HSPA12A ICAM2 IGDCC4 IGF2BP2 IL27RA IL32 IQGAP2 JPH1 KCND2 KCNK1 KCNQ4 KDELR1 KDELR3 KIAA1671 KL KLF15 KRT7 LAMA5 LMX1A LRFN1 LRG1 LRRC43 LRRC4C LTBP2 M1AP MAP6 MAP7 MAP9 MARCHF9 MAST4 MAT1A MDFI MELTF MESP1 MFAP2 MFNG MGLL MMP23B MMP9 MN1 MTARC1 MYOCD NAV2 NAV3 NDUFB10 NGF NOS1AP NOTCH4 NPTXR NRIP3 NRXN2 NTNG1 OAS2 OSR1 OSR2 OXCT2 PACSIN1 PARD6B PARM1 PAX8 PCGF1 PCLAF PDGFD PID1 PITPNM3 PKDREJ PKP3 PLA2G5 PLAG1 PLIN4 PPFIA2 PRPH PRRX1 PTGER4 PTHLH PTK2B PTPRN2 PYCR1 RAMP1 RAMP2 RANBP17 RASL12 RBM4 RBM47 REEP1 REEP6 ROBO3 RPL30 RPS16 RUFY4 RYR3 S1PR1 SATB2 SDC1 SEC31B SEMA5A SEMA6D SEMA7A SEPTIN5 SGSM1 SH2D5 SKAP1 SLC16A6 SLC22A15 SLC22A3 SLC4A3 SLC68A1 SLC7A5 SLIT3 SMC4 SNX10 SPINT2 SPOCD1 SPON2 SRP68 STK3 STRA6 STXBP5L TCEA2 TCF23 TCF7 TIGD3 TMEM119 TMEM132A TMEM150C TNF TOP2A TOX TRIM9 TRPV2 TSSK6 TTLL9 TTPA TYMS UNC80 UNG VSIG2 VWCE WFDC1 WSCD2 XKR6 ZBTB32 ZNF365 ZNF695 ZSCAN1
Column: 41467_2025_59646_MOESM5_ESM.xlsx-HMGA2_activated_repressed-Gene_symbol

Genes (250): ADAMTS17 ADAMTS2 ADAMTS8 ADAMTSL3 ADAMTSL5 ADCY2 ADCY4 ADRA1D ADRB2 AGTR1 ALCAM ALDH1L1 ALOX12 ANO8 ANXA2R ASIC1 ASRGL1 AXL BAIAP2L1 BCL2L11 BHMT BIRC5 BMAL2 BMP1 BMP2 BRSK1 BST2 C16orf54 CABP1 CACNA1H CARMIL3 CASZ1 CCDC74B CCDC8 CCDC85A CCDC88C CCND1 CCND2 CDH5 CDKN2C CDT1 CENPF CENPM CENPV CFAP144 CFAP300 CIITA CLDN11 COL12A1 COLEC12 COLGALT2 COX4I2 CRACDL CRB2 CRB3 CTU1 DACT3 DENND1C DMKN DNAH14 DOCK5 DUSP15 EFS EMX2 EPHB1 ERICH1 ESR1 EVA1A EXOC3L2 F2R FADD FAM111B FAM124A FAM174B FANCA FAXC FBXO27 FEM1A FGFR2 FHOD1 FNDC4 FOLH1 FOXO6 FRAS1 GAMT GCH1 GGN GLP2R GLRB GP5 GPRIN1 H1-3 H2AC7 H2AC8 H2BC10 H2BC7 H3C4 H4C11 HAS3 HES6 HJURP HLA-DQA1 HOPX HSPA12A ICAM2 IGDCC4 IGF2BP2 IL27RA IL32 IQGAP2 JPH1 KCND2 KCNK1 KCNQ4 KDELR1 KDELR3 KIAA1671 KL KLF15 KRT7 LAMA5 LINC02798 LMX1A LRFN1 LRG1 LRRC43 LRRC4C LTBP2 M1AP MAP6 MAP7 MAP9 MARCHF9 MAST4 MAT1A MDFI MELTF MESP1 MFAP2 MFNG MGLL MMP23B MMP9 MN1 MTARC1 MYOCD NAV2 NAV3 NDUFB10 NGF NOS1AP NOTCH4 NPTXR NRIP3 NRXN2 NTNG1 OAS2 OSR1 OSR2 OXCT2 PACSIN1 PARD6B PARM1 PAX8 PCDH20 PCGF1 PCLAF PDGFD PID1 PITPNM3 PKDREJ PKP3 PLA2G5 PLAG1 PLIN4 PPFIA2 PRPH PRRX1 PTGER4 PTHLH PTK2B PTPRN2 PYCR1 RAMP1 RAMP2 RANBP17 RASL12 RBM4 RBM47 REEP1 REEP6 ROBO3 RPL30 RPS16 RUFY4 RYR3 S1PR1 SATB2 SDC1 SEC31B SEMA5A SEMA6D SEMA7A SEPTIN5 SGSM1 SH2D5 SKAP1 SLC16A6 SLC22A15 SLC22A3 SLC4A3 SLC68A1 SLC7A5 SLIT3 SMC4 SNX10 SPINT2 SPOCD1 SPON2 SRP68 STK3 STRA6 STXBP5L TCEA2 TCF23 TCF7 TIGD3 TMEM119 TMEM132A TMEM150C TNF TOP2A TOX TRIM9 TRPV2 TSSK6 TTLL9 TTPA TYMS UNC80 UNG VSIG2 VWCE WFDC1 WSCD2 XKR6 ZBTB32 ZNF365 ZNF695 ZSCAN1
Column: 41467_2025_59646_MOESM5_ESM.xlsx-HMGA2_activated_repressed-Ensembl_ID

Paper: PMC12062214 (part 2 of 4)
